Paper: PMC5249261
Source: Rummagene, which extracts columns of genes from supplementary tables. Genes are given as human symbols even where the study used another organism, and not in the table's order.

Column: elife-23367-fig6-data1.xlsx-Sheet1-Unnamed_13; elife-23367-fig6-data1.xlsx-Sheet1-Unnamed_17
Caption: Relates to Figure 6B.Quantification of the number of GFP:Atg8 puncta manually counted per calculated IOM area over the indicated timecourse from 3IL through 4d APF in wildtype myofibers (.xlsx file).DOI: http://dx.doi.org/10.7554/eLife.23367.014
Genes (8): ATP5PF, F10, F2, F3, F5, F7, F8, F9
